Source: Rummagene, which extracts columns of genes from supplementary tables. Genes are given as human symbols even where the study used another organism, and not in the table's order.

Genes (1883): SRSF1 CLK1 APPL1 LBR SIN3A AKAP12 EIF3G PKN1 PLEKHA5 NUP155 FNDC3A TRMT1 CCNYL1 RAB12 ANKRD17 ATXN2 RBM6 SBF1 ARAF CTPS1 SLC4A7 TLK2 EDC3 MAST2 PPIP5K1 IGF2BP3 RBM15B CEP170 CHD3 ZMYM4 SDK2 RAPGEF1 RPS6 BYSL RNPS1 MTMR2 MRE11 CNN3 PFKFB2 PKM TMCC1 SMAP2 GMIP NHSL3 USP15 RBM33 ZNF219 MAML1 RBM25 PHACTR4 NEFL TOP2B AJUBA ARFGAP1 TAOK1 CMYA5 PCDH7 BCL9L RBM15 RBBP4 EPS15L1 RMDN3 ZNF768 RIPOR1 PTOV1 LMNB2 RING1 MCM6 KLC1 SMARCAL1 PUM1 MSN RETREG2 PPP1CB CCT2 YWHAZ PEAR1 WNK3 TRAPPC12 CANX DOCK4 ATP5F1A GNB4 SCRIB RIPOR2 TMEM179B CKAP4 LARP1 CXCR4 PLEC NUP188 ADD1 TACC3 SLC7A6OS ZMYM2 MN1 TP53BP2 DYNC1H1 ARHGEF6 CHD1 ILK MYCN MAP3K1 SPAG9 RBM5 ALDOC HPS4 ATXN7L3B SPAST TNIK KIF1B EEF2 IGSF3 RAF1 PGRMC1 FGD1 DTX3L CCNT2 RIPK1 DST PALM ATR TNC ARHGAP1 SNTB2 LARP4B BAIAP2 CEP85 ERCC6L2 SRSF2 ZFP36L2 SYNPO2 ZNF318 PSIP1 KPNA3 WIPF2 TASOR2 NCOR1 PPFIBP1 SOX1 BEND5 CUL9 NOL8 TOE1 SIK3 PALM3 PHKB NSUN2 GLCCI1 SRSF9 HDGF BRAP EPRS1 PPP1R3D PPP4R3B DNTTIP2 LIPE DNMT1 SYNJ2 AAK1 NOP58 SNAPC4 USP6NL RNF113A PCNP SALL2 MOV10 PPP1R14A BICC1 ZNF106 KANK1 POLR2A ABTB2 FNBP4 PCDH1 CSPP1 IRX1 LRWD1 LMNB1 LUC7L PFKFB3 MAP3K11 SIK2 KIAA0232 VPS4B CADPS USP1 KIF27 WDR75 MELK DDX39B PABIR2 SMARCC1 NEFH KIF13B ARL6IP4 CELSR3 ANLN EPHB2 UNK SORT1 MTA1 SPECC1 MYLK GIT1 MYL9 SSH1 RCSD1 DOCK7 USP21 SAFB NUP98 SPINDOC COG3 MED19 DDX51 TRIM37 HSPA6 FAM110B EZR HNRNPH1 MED12 DVL3 IFI16 CDK2 MIER1 APEH CTTNBP2NL RB1CC1 DUSP16 PDLIM5 COL16A1 DDX1 CRTC3 YLPM1 ASAP1 SHROOM2 ARHGAP29 SAMD4A NPHP3 USP14 MAP1S NUCLEOLIN BRAT1 BAZ2A DDX21 MTCL2 MAP1A C1orf35 FAAP100 FAM53C NFRKB ACD KIF14 SH3PXD2B HECTD1 ATG2B WAC ZC3H4 GAK MYEF2 LAMB2 TTC14 SPECC1L ARHGAP32 CD44 CBY1 AKAP11 PDLIM2 SMC3 ZNF446 JAG1 RLIM ZSCAN18 HLA-B TCEAL3 STOX2 CSRP1 BAD CEP170B USP47 EIF2AK3 EDC4 TCF7L2 RBL2 UTP18 ARHGAP23 MEPCE RETREG3 BLTP1 FAM117A CCDC177 LPAR1 EZH2 SOX3 CRIP2 ALMS1 PTMS CNNM4 CSNK1E CHAF1B NDRG1 ZNF608 TICRR STMN2 TTC7B GPSM1 MEX3B POLR3E TGFB1I1 BUD13 CENPT PPP1R12C BRD7 STIP1 PLEKHA6 SMC4 TPX2 ATXN1L RALGAPA1 AKAP8 FAM169A PRCC SRGAP1 PHLDB1 LAMB1 FMN2 CAMSAP2 SRRM2 AMBRA1 C19orf47 HDLBP CNTLN NAV2 PDLIM4 KIF4B AKAP13 N4BP2 TBC1D2 GPHN NUP107 EPN2 NOB1 SH3BP4 CASKIN2 CRACDL C2CD4C TAF12 TANC2 KHSRP RUNX1T1 HMGA2 C2CD2L NF1 EFS NKTR PAXX USP8 CNOT4 ELAVL4 CREBBP RAB3IL1 RAP1GAP ZMYND8 MYH14 AGFG1 FAM53B CCDC86 TBC1D10B CHAF1A WNK2 RBMX2 PFKP KDM3B HNRNPD ATP2B1 RPS10 ATF7IP PTMA EPB41L3 ANK2 LARP4 NDC1 DOCK11 RBM10 AUTS2 IGDCC4 HTT NSFL1C RARS1 PI4KB SUPT6H RAB11FIP5 TGOLN2 FAM117B GAS2L1 DYNC1LI1 CBFA2T2 ERC1 TLE3 PDAP1 CTNND2 POLR3C PNISR HSPB1 GATAD2A EIF2A COPS5 EXPH5 NUMB PTPN21 NEDD1 NPM1 VPS13D TCF20 MADD LMO7 KIF1A PRPF40B TUBA1B ZNF185 TRIP10 IRS2 CCNY SAMD4B TPI1 FKBP1A IQSEC2 OFD1 MAPKBP1 EVL GRAMD1A FUBP3 SNX29 SUZ12 WDR11 INTS1 GAREM2 CCNK SNUPN DOT1L HNRNPUL2 EIF4ENIF1 ATXN1 DCP1B ZNF516 LRIG1 MVP PDE5A NACA TRPS1 ALS2 PDIA3 GAPDH WIZ HECW1 BRF1 SYNRG INPP5E SNX16 SESN3 MIA2 PCM1 ZC3HAV1 FAT4 ANP32A CDK13 DYRK1A PDCD5 THSD1 NSD1 RANBP10 CDC23 DCAF10 GON4L DBX1 ENTR1 CIC ATAT1 NUDT9 ZNF655 VCP ACSS2 TRIM3 HAUS6 MCF2L RPS6KC1 SLC9A1 FASN CDK17 BCLAF1 ZNF526 SSRP1 TP53 BRWD1 H4C1 LMNA LZTS3 DOCK10 DOCK9 UBAP2L SOX5 ELL EIF4G3 SET PGM2L1 CARHSP1 ADGRL3 WTAP FBXO43 DPPA4 TRIO CRKL GLG1 PSMA3 PLXDC2 IWS1 ZNF521 LIMCH1 GBF1 EFCC1 RGL2 LEMD3 KCTD12 EEF1D FBN1 KCNN3 SPTAN1 MAPK6 CDK3 SNW1 HIRIP3 CAAP1 TFE3 PCBP1 PHF10 CARS1 MYO18A ZNF428 RIMS1 RPS3A LRP1 ATL1 STK3 SLX4 EEIG2 MEX3A PIKFYVE PRKAR1A SAMD14 TSC1 HNRNPF CTNNA1 CAP2 PRR14L FNBP1 PRKD1 ENSA RPLP0 CFL1 UBL7 IGF2R VPS4A ARHGAP12 BTF3 RBM12B HNRNPM VIRMA NDRG2 RPL18A HUWE1 SNAPIN MAP2K7 MEF2C RIMS3 PDS5A KMT2D TCF3 HECW2 ZC3HC1 SHROOM3 DHX57 PRPF40A CENPE OSTF1 PABIR1 NUP153 BIRC6 ARFGEF1 PNN NCOR2 JMJD1C ARMCX3 CCDC9 AMOTL2 NBAS LIG3 NGRN TCEA1 GSK3B RBM14 MARF1 ERBIN GSK3A UNG RPS6KA1 POLD3 CHLSN SLK RRAS2 SIPA1L2 SRSF5 TBC1D5 CPSF4 EIF4EBP2 NDEL1 DCAF5 BCL11A CEP43 PSD3 SSB AGAP3 RSF1 TMX1 ANXA5 TANK FLNC PXN FOXK1 AGAP2 WDCP DDX10 RIOK2 TSC2 POTEE USP9X VCAN DOCK1 UBQLN4 SNIP1 SOX13 FUS NMD3 CENPF ANK3 ZKSCAN1 NAB2 SEMA6A TMEM94 USP24 SMC1A ACIN1 ZNF121 HIVEP1 KAZN SRRM1 PPP6R2 TLK1 KIF2A EML3 FAM13A DCHS1 OSBPL3 ILF3 TJP1 FNBP1L DSN1 HTATSF1 NCOA5 H2BC1 POLR2M H2AX ANP32B ERCC5 CTNND1 MLF2 MPDZ MDM2 BMP2K JPT1 ANKFY1 ANKIB1 ARID3A NASP DLC1 GFPT1 SUV39H1 GRB10 SSBP4 CEBPZ MAP4K4 LUC7L2 FHOD1 NOPCHAP1 MAD1L1 GPATCH2 ADAM9 DGCR8 TENT4A SYTL4 GAB1 SOX11 MON1A TBC1D15 FAM171A1 PATL1 VIM BRD4 ADGRL2 ALB ITGA4 HMGA1 HNRNPK SAC3D1 ZBTB7A ARHGEF11 MAF1 EPHA2 PTPN14 KDM1B HACD3 ARID1A NOTCH2 IFT54 LIMA1 ANKS1A BTBD9 CCNL1 LASP1 ITPRID2 CLIP1 POU3F4 PCDH18 PHLPP1 SEC16A BOD1L1 TAGLN NEK4 ZSCAN29 IRF2BP2 REM2 MAP4 HSPD1 SPRY4 AFDN ZEB1 FXR1 ARVCF FN1 RBM26 EIF4G2 TRIM2 SH3BP1 EPB41 CEP57 ZCCHC8 DKC1 CEP350 HNRNPA1 OXR1 AHNAK2 SYNE2 ADNP LARP6 SIPA1L3 ASAP2 BACC1 AKT1S1 TRA2A ABL1 XRN2 MFF SYN1 IGF2BP2 INF2 MTA2 PTPN12 SF3A1 DMWD MYH1 SRP72 CARMIL1 NECTIN1 HMGCS1 CNKSR2 EIF4B CLINT1 RICTOR SMARCA5 HSPA5 ATN1 ZNF687 TBC1D16 PBX2 CEP112 SRSF11 STRN RGS12 WAPL ZRSR2 KRABD3 CEP128 GTPBP1 EEA1 ANXA2 BET1L SCAF11 BBX SLC2A13 ERF SERPINH1 TRIM56 SIRT6 SPHK2 TMEM163 KPNA4 PPP6R3 SPTBN1 RPLP2 MIS18BP1 LRRFIP2 MYBBP1A SF3B1 KIAA0930 PIMREG DHX16 PTPN2 BAP1 HSPA8 TRA2B SMG9 RFX1 DBNL DYNC1I2 PIAS1 BRD9 TLE4 ARHGEF17 UBE2J1 PRKDC BRME1 BRD3 SON EGLN1 NOP2 ATM PDE4B OSBP CD2BP2 PUS1 ASPSCR1 HSP90AB1 PRPSAP2 BAZ1B SMG6 IL6ST SOS2 SKA3 STAT5B TBX2 RBM4B CEP41 ERCC6L CDK11A TAB3 CALD1 PHLDB2 INVS PSPC1 PCDH8 JADE1 CDK5RAP2 SHC1 MCRIP1 ARHGAP6 MON1B PLPPR3 PACSIN3 DMD ZNF507 WDR33 UBA1 MTMR9 LIMK1 C1orf198 TRIM24 MAGI3 TRIM16 NUP210 GPS1 IL17RA FIP1L1 ULK1 EHD2 RASAL2 CDC42EP3 TKT NFIX ZC3H13 ADD3 PROX1 ZFYVE19 TNS3 CRK CTNNB1 RRP12 CTTN DES ALPL HNRNPUL1 MAP7 STARD13 MGRN1 RRAGD NCKAP5L ARHGAP31 BCKDHA EP300 CDC5L DIS3L2 NCAM1 MAGED2 ZFAND2B KIAA1210 RBSN HNRNPL PIP4P2 KHDRBS1 FNDC1 EMSY DIP2C CHTF18 RCC1 TIAM2 CRMP1 FAM76B PLCH1 DYNC1LI2 SQSTM1 RELCH CHD8 ABL2 CDCA5 DIDO1 YAP1 TUBA8 RRBP1 TAX1BP1 PPIG PML MDN1 REPS1 RECQL5 MGA NUP93 PLEKHO1 PCBP2 SIPA1L1 SLC38A10 HDAC1 SUGP1 VDAC1 WEE1 PRKAR2A SCML2 DCX MCRS1 FLII MCM2 SRSF6 TUBB8 ADAM19 GNL1 ACLY KIF20A TIMELESS GSE1 SAMD1 KIDINS220 GOLGA4 ATP1A1 MAP7D3 DCBLD2 HNRNPC XPO4 PUM2 PEA15 SNX17 CDKL5 GTF3C1 RLF PWP1 SEC61B HRNR SMARCA4 CSNK1D PLEKHA4 ATAD2B SCLY TAF15 LEO1 PRR12 ASPM WNK1 KTN1 TRIM11 RBM39 SHTN1 UBE2O CMIP TTLL12 SSH2 WTIP FAM120A EEF2K GIGYF2 YBX3 LIMD1 CROCC RPL13 ZYX RAD9A NRBP1 HMGXB4 EML1 SCAF1 RPTOR LYSMD1 HNRNPA2B1 EIF3B SPIRE1 CLASRP HADHA FEZ1 WDR26 WDR7 P4HB TRAFD1 TMF1 FILIP1L KIAA1549 ARHGEF12 SGTB DLGAP4 ARHGEF18 KIAA1614 MED14 RBMX TUBB4A ATXN2L LPIN1 SRGAP2 LRCH3 TNRC6B IBTK MAP3K20 ARHGEF7 JCAD BCAR3 AGAP1 UPF1 SIRT1 GAB2 ROBO1 TLN1 RIPK2 TNS1 DVL1 MAP7D1 BRCA1 NAV1 CDC42EP1 MPLKIP RPS29 CTIF DDX24 BLTP3A CWC22 FBRSL1 HSF1 LSM14A SENP3 CDC37L1 PANK4 ZC3HAV1L SNRNP70 MYO9B TUBB6 IL1RAP WWTR1 ARHGAP28 PDE4D DFFA DBN1 FOSL2 TRIOBP USP7 VPS50 RIOK1 WASHC2C PTGES3 NCK2 TMEM51 LAMTOR1 RPS3 ZHX3 ITSN2 TP53INP1 NIBAN2 ACTN1 EPB41L5 MBD5 ACTN4 FOXK2 STIM1 TET2 RGS3 MTCL1 SPP1 PPFIA1 GTF2I PPP1R12A CCDC97 PRR36 BPTF OSBPL8 IRF2BP1 RTN1 STOML2 RANBP1 TRAPPC14 ASH2L SEC31A MPHOSPH8 NEK9 GTSE1 NFATC2IP CHD7 DISP2 PHF6 PHF8 DENND1A POGZ TRIM9 RIN1 RBM12 MAP2 GPRIN1 ZEB2 LIG1 NUP214 KANK4 CRTC1 MAP3K3 HSP90B1 DPYSL3 USP42 DCC MCM4 MARK1 MNAT1 KANSL1 CPSF7 THBS1 GREM1 BMPR2 ADAR EIF3C NME2 PHF12 EML4 BRIP1 CBARP ARHGEF40 TRERF1 NEFM MARK2 PAICS OSBPL7 DHX9 MINK1 SRCAP GREB1 CD2AP TRAK1 MAP1B RUNX1 UBXN7 DDX54 PFAS PANK2 LRP2 CLSPN GIT2 DDX41 CPD NAP1L4 TMEM132A KIF23 URI1 RRP1B KLC4 MAPK8IP3 HDAC4 NCAPG PLEKHG1 ESYT2 G3BP1 UNKL DNMT3A NSMCE3 SNAP23 DENND2A KLF12 CRTC2 QSER1 MCMBP HJURP ZNF609 KIF21A SUPV3L1 GJA1 NFATC4 ZFP36L1 MYCBP2 TPR OGFR WRAP53 DCLK1 FMNL2 CCDC88A LIN28B TYRO3 OSBPL11 UTP14A HIC2 UTP3 YWHAE RPS6KA3 PHF23 GANAB SENP6 SPRY1 SIRT2 CCSER2 CDK14 ARHGAP39 IGF1R ATG9A CIT SHC3 FLNA PHRF1 ENO1 LRP4 NOS1AP SF1 USP20 SDE2 LCOR MSANTD3 RASGRF2 PARD3 SIPA1 CLNS1A RO60 ARHGAP10 SPTBN2 RTN4 CECR2 AMOT INTS3 CLK2 DTNA EIF4A1 TRIP12 NUSAP1 IFT38 PROSER2 LGALSL SCEL VGLL4 CLASP1 RNF220 TRAF4 KIAA1217 PHF2 CCDC92 OSBPL1A WDR48 BIN1 TCF12 CLTC SHROOM4 NCOA2 PAN3 THOC2 BCL9 PALM2AKAP2 CAMSAP3 CCDC6 RIC1 CD99 PPP1R9A C2CD5 RAPGEF2 MEGF10 PTPN13 RBMXL1 ZNF280C RSRC2 CLIP2 HNRNPA3 MAPK1 LRRFIP1 AKT1 PHYHIPL PRICKLE2 API5 SRPK1 CDK16 FLCN MED24 CRYBG3 HEXIM2 PNKP RANBP2 CCDC8 YTHDC1 BCLAF3 UBB EEF1G KRI1 SARM1 GAPVD1 CLN3 NES KDM1A HABP4 ETV6 FAM171A2 VCL PRKRA HERC1 PRAG1 CAMSAP1 HNRNPLL NOC2L NUCKS1 SETD1A BCR MIA3 RAB3GAP2 MAGI1 TBC1D1 CBX5 CDK11B NEXN EIF3A ANXA6 LRFN4 POLA2 RALBP1 BCL7C RBM20 SETD2 CLASP2 PLEKHA7 MARCKSL1 RBM17 ABCA2 BAG3 RIF1 ERRFI1 SRGAP3 DLG5 PAK1 DAB2 HDAC7 PKN2 SAP130 ABI2 RGPD4 PCF11 FOXO3 SMARCC2 APC PARVA SYNM PLCG1 ICE1 MLLT10 TOP2A KLC2 C8orf58 TRMT6 PBDC1 ACAP2 COL6A3 ZNF592 TIAM1 DIP2B GTF2F1 MIDEAS RSL1D1 PRRC2B MKI67 PGM3 ILDR2 USP28 HELZ ZFHX3 SRSF4 RRAGC KIF21B EIF4G1 CDK12 MID1 ZBTB21 PARD3B PSEN1 PDXDC1 MICALL1 AFAP1 NEDD4L NUFIP2 TRIM25 PRDX1 HDAC2 RAB23 TACC1 DMAP1 EIF5B AFF4 CSTF3 ABCF1 YAF2 MLLT6 ARHGEF10 ATP13A3 SETX ARFGEF2 PRKD2 DEPDC1B PHIP POU3F3 NCOA3 ZNF423 SSH3 TTYH3 YWHAQ RAPH1 MAP3K4 NRBP2 ZNF513 CNOT12 NMT1 RBM8A WRNIP1 FLRT3 PARP4 SH3BP5L FRYL AKAP10 RAI1 KMT2B MTSS2 SLAIN2 SLTM TPD52L2 PDS5B MEF2A ASH1L NR2C2 IQGAP1 UIMC1 NHSL1 TOR1AIP1 SORBS1 MFAP1 SFPQ DHX36 NOLC1 CDK1 MTMR1 ELK3 C1orf21 PAK4 YWHAH WDR62 ZNF148 LRRC41 TOMM70 KANK2 PCYT1A ARHGAP17 MSH6 MSI1 PPP1R13L ZFR POU3F2 BACH2 TMPO ZFYVE26 PI4K2A HSP90AA1 EHBP1 PRKD3 RERE CCDC61 BRSK2 GLCE PGAM1 SASH1 SACK1H ZNF618 PPP1R7 NELFA MARCKS SRSF7 TASOR NUMA1 HDGFL2 ALKBH5 SRC CASC3 MAK RALGPS2 EP400 TBKBP1 MAPK3 GPATCH8 LARP7 BMS1 MSANTD2 KIRREL1 TTC28 MTMR4 CTR9 PRPF38B GRIPAP1 AHNAK SPIRE2 PJA1 TP53BP1 SOS1 MACF1 CGNL1 ADAMTSL3 STX7 AMOTL1 SLC12A4 WDR20 SPATS2L BCKDK TNS2 NDRG3 PTBP1 FOXN3 PLEKHG4B TOM1 NFIC KDM5C DTD1 SRSF10 STK11IP ELAVL1 ARID4B RFFL DENND4C NONO TBC1D4 ALG3 ASMTL RABL6 DCLK2 KAT7 BRD1 TRPM7 NIFK TCP1 IRS1 NUCB1 RNF31 OTUD7B SERBP1 PRRX2 YBX1 TANC1 MDC1 TUBA1C DNPH1 FRMD6 CBX3 PTPRK ANKLE2 CTSB ZDHHC18 PASK ITPKB AIP STARD10 PAK2 FZR1 PDCL CDYL RCOR2 MED1 ACACA HNRNPU VDAC2 RB1 RANBP3 SVIL FXR2 VCPIP1 STMN1 CHD4 BAZ1A GRIP1 FKBP15 LTBP1 GTF3C2 PAFAH1B1 TBC1D2B PBRM1 ARHGAP5 RPL4 SCARF2 COIL ZBTB8A ZNF462 BCAS3 DDB2 DPF2 KBTBD11 SORBS3 TCOF1 USP5 INA SOX2 EPB41L2 LRP6 TJP2 DUS3L PLEKHG2 PACS1 MARK3 ARHGEF16 SORBS2 DACH1 EFHD2 MATR3 RNF20 ZBTB48 KDM3A KCNQ2 NHERF1 FAM114A1 ZFP91 MAP3K2 TCF4 PPP1R35 TEPSIN LUZP1 PKP4 DOCK6 MIOS RPRD2 ATXN7L3 CEP131 DCP1A BAG6 RPL12 PHF3 KMT5B NRDC FBXO42 LZTS1 HSPA2 GLI2 IQSEC1 ARHGAP35 STK10 SP100 TRAPPC10 CTNNA2 YEATS2 KIAA1671 PRKAR1B SRF TFIP11 NCBP3 PTK2 ST18 SUPT5H LAMC1 TLE1 KSR1 GLI3 MICAL3 BICD2 FARP1 RABEP1 MECP2 VRK3 THRAP3 SRRT PRKAR2B NACAD FSCN1 RAI14 MPRIP ESF1 NEDD4 ATRX AKAP6 ZRANB2 CCM2 PRRC2C MED26 SKIC2 PDCD4 EFNB1 PRRC2A TNRC18 EXOC7 DENND2B ARHGEF2 PPP1R18 IGF2BP1 PALLD IRF2BPL ARHGEF26 TRIM28 H2BC26 ARGLU1 MTMR3 FYN ATG16L1 EIF4EBP1 TTBK2 ARFGAP2 RNF213 CAP1 GIGYF1 TAF6 EPB41L1 DMXL2 SYNE1 PDHA2 CDC42BPB DOK1 FAAP20 ITGB4 ITSN1 KPNA2 PPP4R4 SEC62 FUBP1 HSPG2 SUPT20H DENND4A SOWAHC CKB AMMECR1L EXOC1 CGN ADCY6 TACC2 POTEI RTTN UBR4 PPIL4 SH3PXD2A DENND5A DAXX GTF3C4 PDIA4 RALY FRMD5 TENM3 PRDM2 DACT3 DCN KMT2A CCDC85C TUBB3 ENAH SGTA NCOA1 FRMD4A MLLT1 RNF4 MAPT TJAP1 ALDOA TAF7 ABLIM1 SP3 KLHL9 LRPAP1 SPEN MYH9 SYMPK PPIP5K2 NFIA MRC2 CCDC25 RFC1 ZBTB22 SART1 CDR2L NKAP PLEKHG3 RFX7 ZDHHC8 CDC42EP4 TFPT PRP4K MCM3 PPHLN1 CDCA2 PTDSS1 DNMBP FOXO1 ZC3H18 MEX3D ARHGAP21 FAM193A RALGAPB TMEM169 SF3B2 CHAMP1 OTUD4 SYNPO DAB2IP EEF1B2 PELP1 UCKL1 NSD2 CELSR2 STAU2 CDH11 ANXA7 BRAF USP34 SHANK2 CPEB4 OSTM1 CAD RAPGEF6 WDR44 ACTBL2 EMD DDX23 SRPRA ARPP19 TUBB MYH10 DPYSL2 CSF1 NELFE SFSWAP CRACD KIF4A RTKN NHS PEAK1 SNTB1 NADK BORCS6 PCIF1 ADGRA2 GATAD2B SUDS3 ZDHHC5 MAP3K7 OPTN RBBP6 MCC AHCTF1 NIPBL
Column: mmc2.xlsx-total_set_quantified-Unnamed_2

Genes (40): KDM3B ATRX CDK16 TP53BP2 MAP3K3 KCNQ2 NOP58 ZC3H13 MFF TBC1D4 ARVCF ENTR1 LRP1 NRBP2 PDLIM4 TAGLN TACC2 IRS1 CAD ZC3HAV1L HMGA2 DAB2 BRAF RIOK1 EHBP1 EIF4EBP1 HIC2 EXPH5 NHSL1 DDX21 HSPB1 HAUS6 SSH1 NAV1 CARHSP1 CRYBG3 DDB2 JCAD NOLC1 MARCKS
Column: mmc2.xlsx-dupl_vs_cntrl_2_fold_increase-Unnamed_2

Genes (213): ROBO1 PHF6 NHSL1 CCDC88A TRAFD1 NIBAN2 SPAG9 HECTD1 ZFYVE26 RIPOR2 ZNF521 NRDC CRYBG3 GJA1 SRRT PHRF1 DHX16 SPP1 TNS2 KIF21A CXCR4 BIRC6 SPTBN1 SERBP1 RTTN ITPRID2 EPB41L2 PDE4D DAB2IP CGNL1 WAPL AHNAK TNRC6B RRAS2 CIT WIZ KLC1 PHF3 ATRX LIG1 PRR12 SSRP1 SRGAP3 RIN1 TRIM11 IRS2 KMT2A SRC FKBP15 SETD1A KCNN3 BMPR2 FMN2 CENPE PHIP VCP TRPS1 PHLDB1 IFI16 FN1 PLEC SPAST SESN3 CHD8 THRAP3 MINK1 ALMS1 CTNND1 TCF20 TJP1 CEP350 CEP128 FLRT3 ANK3 AHNAK2 ARHGEF6 MDN1 DOCK6 BYSL FUBP1 ANKS1A EMSY RANBP2 TNRC18 TLE3 MAP1A DENND1A PKN2 MACF1 PHACTR4 ACLY RFFL MGRN1 NIPBL NCAM1 ARHGAP35 KDM1A GRIPAP1 MTSS2 RAB3IL1 LIMCH1 OSBPL3 NUMB USP8 SHROOM3 GIGYF2 SYNE2 KIAA1217 RRBP1 CRIP2 MRE11 RBM15B ARHGAP32 SIPA1L2 BOD1L1 ADGRL3 TMEM163 STMN1 C19orf47 PRP4K SPECC1 MCC IGF2BP3 CDC23 DTX3L MTCL1 RTN4 KIF23 DLGAP4 AKAP13 CLIP1 FNBP1 PEA15 RASGRF2 PALLD ITGB4 CAD APC CD99 STIM1 LIN28B BRD4 SYNM VIRMA SIPA1L1 AMOTL1 SPATS2L ATP13A3 AKAP6 ADAM9 RALBP1 MLLT10 ABL1 FBN1 CLASP1 ANK2 NES TOP2A HSPG2 MYCN PPP6R3 SUPT6H ACTN1 PRRC2C YLPM1 DCLK1 SORBS2 MCM6 EXOC7 ATAD2B SPTBN2 CEP170B PDE5A PPP1R13L USP34 CSF1 KIF13B SRRM2 DCLK2 ZNF462 GAB1 SYNE1 SEMA6A ITPKB HERC1 SVIL HELZ EPB41L3 PTK2 EPS15L1 MAP2 PALM SCAF11 FYN SKIC2 GRB10 PLEKHA7 IWS1 CDKL5 NRBP2 KDM3B MAP7D3 DOT1L EPB41L1 BAZ2A PHF12 ARHGAP23 SMG6 CTPS1 FAM114A1 CMYA5 DOCK4 BMS1
Column: mmc2.xlsx-delet_vs_cntrl_2_fold_decrease-Unnamed_2

Genes (213): MACF1 MAP1A DLGAP4 ZFYVE26 BIRC6 CDKL5 PDE4D SCAF11 TOP2A IGF2BP3 SMG6 PRR12 ALMS1 SKIC2 CCDC88A CTPS1 SRRM2 CLIP1 KLC1 MGRN1 KIF13B CRIP2 SPTBN2 ITGB4 TCF20 CSF1 TLE3 SERBP1 PHACTR4 PHF6 KIF21A NIPBL C19orf47 ROBO1 AMOTL1 ANK2 IFI16 CD99 MAP2 RRAS2 SUPT6H CEP170 TNRC18 EMSY SRRT ARHGAP23 CEP350 BAZ2A EPB41L3 PHLDB1 SETD1A ABL1 CIT ITPRID2 RIN1 VCP RIPOR2 SYNE1 STIM1 CEP128 ANK3 HERC1 FLRT3 PHRF1 SPP1 CHD8 BYSL USP34 FUBP1 KCNN3 SPATS2L CTNND1 CRYBG3 RTTN ITPKB SPAG9 EPB41L1 CLASP1 KIF23 MLLT10 PKN2 SESN3 FMN2 RRBP1 PALM PTK2 THRAP3 KDM1A SHROOM3 PHF12 RFFL NHSL1 GJA1 ACLY SYNM PPP6R3 EPB41L2 NES DHX16 RBM15B MAP7D3 LIMCH1 BMS1 GAB1 GIGYF2 PDE5A TRPS1 SIPA1L2 RALBP1 FAM114A1 PLEKHA7 CXCR4 HSPG2 SPAST SSRP1 MINK1 STMN1 HECTD1 AHNAK2 ATRX NCAM1 GRB10 SYNE2 ZNF462 FNBP1 CAD ATP13A3 VIRMA MRE11 SVIL MDN1 EXOC7 KMT2A ADAM9 APC ARHGEF6 RAB3IL1 ATAD2B TNRC6B ARHGAP32 SEMA6A MCM6 SIPA1L1 CENPE MCC ADGRL3 SRC IRS2 CGNL1 PEA15 MTCL1 IWS1 TRIM11 PLEC FBN1 CMYA5 PRRC2C FKBP15 PHIP HELZ TMEM163 AKAP6 NIBAN2 FN1 CDC23 DOCK4 TJP1 MYCN DAB2IP NRBP2 USP8 LIG1 DENND1A TNS2 SRGAP3 ZNF521 SPTBN1 DOCK6 DOT1L PRP4K LIN28B NUMB ACTN1 SORBS2 BOD1L1 DCLK2 AHNAK GRIPAP1 WAPL EPS15L1 RANBP2 WIZ PHF3 PPP1R13L NRDC OSBPL3 AKAP13 PALLD ANKS1A RASGRF2 DCLK1 BMPR2 KIAA1217 SPECC1 KDM3B FYN MTSS2 DTX3L RTN4 ARHGAP35 BRD4 TRAFD1 YLPM1
Column: mmc3.xlsx-Supplemental_Data-Gene

Paper: PMC12447328
